Paper: PMC8311660 (part 2 of 2)
Gene lists read by software from the paper's tables and supplementary files (Rummagene). Names were converted to human gene symbols, whatever the organism studied; row order is not kept.

Column: Table_3.xlsx-TCGA-Normal-1538RBP-Expression-id
Caption: that be differently expressed between tumor and adjacent normal tissues ( Figure 1 and **Supplementary Tables 3**)  Click here for additional data file
Genes (1530): PPIH TSR1 SART3 ZC3H18 EBNA1BP2 SMAD9 ESRP1 RBM43 RBM15B RNMT MVP PAIP2 XPO5 RPS4Y1 SRSF5 U2SURP UTP11 CELF3 ZC3H14 ZFP36L2 TARBP2 MTG1 PABPN1L DUSP11 HNRNPH1 MRPL41 EDC4 LUZP4 FARS2 SRSF7 RPL10L FASTKD3 DHX29 GAR1 DDX25 DHX57 FRG1 TRMT61A MRPL50 PPP1R10 RNF113B RNGTT PIH1D1 SRPK2 MRPL51 EIF3I RBM18 TIAL1 EXOSC1 DDX23 WDR4 EIF3D DARS1 RANBP2 INTS10 CCDC86 HNRNPA1 TUFM NCBP2 DAZ1 HNRNPM MRPS18C TRMT10C PSMA6 NUDT21 SNRPE NUFIP1 FASTKD1 CCAR2 TENT4B SNRPN DDX39B POLR2B RPL8 UHMK1 RBMX2 ISG20L2 NPM1 TDRD12 RNASE9 UBAP2 PRP4K RNASE8 RPL39 EIF4G2 CPSF1 MRPL44 CSTF1 DDX1 ZC3H12B RPS18 CPSF2 SNRPF BCLAF1 KHDRBS1 MRM3 EIF3K RPL23 MRPL9 RPP38 RPUSD3 PES1 MRPL58 SRP14 PHAX DENR NOP16 EIF4B XAB2 ADAD1 PAN2 RBM34 POLR2J2 METTL2B EIF2B5 ELAVL2 BMS1 API5 DDX17 RNASE2 EIF3E SF3B4 RBM19 DNAJC17 EIF2D FCF1 TCOF1 DNAAF6 RPP14 PCF11 RPL28 RPLP0 ATXN1L BOP1 RBMY1D SF3B1 TTF2 INTS6L ADAD2 CNOT11 ZGPAT RPL35A MRPS17 RPL32 TRIM71 ALKBH1 RBMY1E NOL6 RTCA NIP7 WDR36 ILF2 POLR2J3 RBFOX2 CSTF3 RTF1 RANBP17 GPATCH1 CSDC2 MRPL40 TLR7 FASTKD5 MRPL4 TNRC6A LRPPRC PUF60 NOP9 ELAC2 BCLAF3 WDR5 PRPF8 MRPL19 METTL2A RRP9 LARP1B DAZ4 ZNF473 EARS2 EIF3H ZNF768 MTIF2 RPL13A RBM15 CMTR1 MRPL23 SNU13 DZIP1 PNRC2 RPS5 EIF5B PRIM1 NUP153 GNL2 IREB2 EEF1G MBNL2 LUC7L3 TFIP11 DDX42 MTIF3 PSMA1 RNF17 EDC3 RPS3 BUD13 IPO7 CPSF6 SKIC2 AFF2 C11orf68 GTPBP1 MSI1 TRMT6 TIPARP XPOT RBPMS2 ERI1 ELAVL4 MRPL45 AEN POLR2I TRMT5 TOP3B CCNT1 TRIM21 NOP53 ADARB1 TSLIG3B SMNDC1 CCNT2 PAN3 PRPF6 TRIM25 PARN XPO1 RIOK1 RPS19 CNOT6L PABPC1L2A YTHDF1 CTU1 ZFR DDX56 DRG1 CLK1 TSN HNRNPH2 PRPF40A PTRHD1 UTP20 ZC3H13 MRPL13 POP1 PTCD3 HNRNPUL2 GATB VARS1 RDM1 SMAD2 SCAF1 RNPC3 RPL3L LSM4 MCTS1 IARS1 ZRSR2 TPR YTHDC2 DDX41 HNRNPA0 RPL14 REXO2 THRAP3 RPS2 TARS1 MRPL38 CSTF2 TRMT1 LSM7 PUSL1 TRMU ZC3H6 SREK1 SMG6 TRPT1 ZCCHC14 RPS26 TDRD5 POLR2G PRPF40B RBFOX3 MOV10 HNRNPD ELAVL3 SRP19 PAIP2B HEXIM2 PARK7 TDRD3 SUGP2 HNRNPL EIF4A1 RNASEH2A PUS7L DBR1 MRPL10 UBA1 ETF1 EIF1AD NOL11 PABPC1L2B RPL11 RPL5 RBM8A NOP10 SLBP RRBP1 WRAP53 NCBP2L RBM4B RBMS2 CPSF4 XPO7 PNN DDX20 RBM42 TOP1 AGFG1 SURF6 SNRPD3 EIF2AK4 POP5 XPO6 PRPF18 NMD3 AFF3 HEXIM1 MSL3 SNRPC PCBP2 MPHOSPH10 A1CF TRMT61B USP39 SAFB MRPS31 GPKOW HNRNPA1L2 CMTR2 TSEN34 MRPS30 RSRC1 MRPS33 RPL21 DDX27 KHDRBS3 WDR46 AGO2 PPRC1 GSPT1 RPL37A RBMX QTRT1 DHX36 THOC1 HINT3 FIP1L1 MTFMT TENT2 RNASE1 TDRD6 PRPF31 SRSF4 AGO4 POLDIP3 SNUPN NXT1 CPEB1 FBXO17 RPL36A HNRNPH3 EEF1AKMT2 RPSA SAMHD1 NPM3 DHX16 YARS1 EXOSC8 EXOSC7 RPL27A TSLIG3A YBX1 TRMT10B MRPL30 EIF5A2 EIF2A ZC3HAV1L TSR3 MRM1 RPS14 TBL3 RBM45 ELF1 SFPQ DHX33 SYF2 APOBEC3F SNRPA PLRG1 LUC7L2 MKRN1 RPL31 CCDC59 EIF1AY NXF2 SF3A1 THUMPD1 MRPS21 SIDT2 METTL5 RRP36 TEP1 EXOSC3 NOL12 RBM47 EIF2B4 NANOS3 HDLBP PDCD7 SRP72 ZC3H10 RBMS3 CELF5 TEFM ILF3 SMAD6 EIF4A3 HARS1 RBBP6 EIF4G3 TUT7 PRDX1 PATL2 RPL10 BARD1 SNIP1 CHERP ZMAT3 EEF1E1 DHX30 RPL39L GRSF1 NHP2 RSL1D1 UTP3 NOA1 SBDS MRPL21 GPATCH8 KHDRBS2 BRCA1 ADAT2 RBMY1B SHQ1 RPL34 RPS24 CCAR1 MSI2 PDE12 RUVBL1 SMAD7 POLR1G DDX19A IPO13 SLIRP MRPL17 PPIE SCAF8 LCMT2 FBLL1 TDRD9 MRPL14 SNRPB CWF19L2 SUPT4H1 RPS28 DNAAF2 BRIX1 PABPC1 HNRNPU NOL3 EIF3A PAPOLB PAIP1 RBM27 CELF1 NOVA1 RNASEK RBM24 DDX50 EIF4E MBNL1 CIRBP UBA52 TYW1 IMP3 SNRPD1 SNRNP200 MRPS2 RPS9 DUS3L NPM2 FXR1 LARS2 DDX47 KPNB1 RPL24 THUMPD3 IFIT5 EXOSC2 ERI2 CARS1 RANBP6 UTP14A SIDT1 RBM46 ELAC1 RBM11 RPS8 DDX53 APTX DCP2 ZNF638 CWC15 RPS10 DAZ3 ERI3 RAVER1 PUS10 SF3A3 NUCLEOLIN IPO4 DNMT3B MRRF RPL4 KHNYN MRPL15 MRPS34 HNRNPUL1 LSM5 INTS9 TYW5 EIF5 MECP2 RPL26L1 RPL18A TDRD1 NOL8 EIF3CL ENOX2 SUPT6H USB1 POLR2E MRPL54 EIF4H RPLP2 MRPL34 TIA1 HEATR1 TGS1 ZCCHC8 RIOK3 DIS3L POLR2J MRPS5 STRAP ELAVL1 PRKDC NOC3L POLR2D GLE1 PTBP3 NFX1 DDX55 ZNF598 PNO1 LSM6 RBM23 PABPC4 G3BP2 ZC3H12D RNPS1 DIS3 SRP68 DDX43 AGO3 EFTUD2 PARP4 URB2 EIF3L RBMXL3 SETD1B LONP1 THUMPD2 RPS23 TLR8 EIF2S1 POLR2L ZNF579 RPS15A DDX21 ERAL1 IMP4 FUBP3 LARP4B SRRM4 PRORP AAR2 MKRN2 ACO1 N4BP1 MRPL49 RPUSD4 PNPT1 HABP4 PABPC3 ZNF106 CD2BP2 ESF1 GTPBP3 NUP42 NUDT16 FAM120C SECISBP2L SRSF6 RPS13 REXO1 MYEF2 CLK4 SMAD3 RARS2 NOB1 ADARB2 XRCC6 METTL3 DDX59 U2AF1 RPS27 TFB2M CWC27 STAU1 HELZ RNASE7 CWF19L1 MAK16 SUB1 FARSB POLR2A SYNCRIP EIF1B REXO4 UTP14C SFSWAP PINX1 DDX31 MRPS27 SECISBP2 PABPC5 MRTO4 SNRNP40 PRPF3 RBMY1J LIN28A INTS4 CNOT3 NSUN2 MRPS35 TRUB2 ISG20 FUS CLASRP TNPO2 EIF6 MRPL46 HENMT1 PCBP4 DHX9 HNRNPK RPL9 GTPBP10 EEFSEC ARL6IP4 NANOS2 MRPL53 RTCB NUDT16L1 SRRM1 SMAD5 ZNF326 ENOX1 SRSF1 LAS1L ZNFX1 DALRD3 DUS4L AIMP2 CHTOP RBM7 KRR1 RNASEH2C NSUN7 GAPDH CALR DDX39A GFM1 LSM2 HNRNPA3 EIF2S3B TARBP1 TSR2 TRMT11 MRPL24 RPS3A ZC3H11A C2orf15 RNASET2 HTATSF1 UTP18 RBM25 DDX51 EEF1A2 MAZ RNASEH2B CPEB3 FDXACB1 ESS2 MTPAP QTRT2 TRMT1L EIF4A2 GNL3 NYNRIN TNPO1 TYW2 RPL41 LSM1 ARHGEF28 SRRT ANG WARS2 TRUB1 DCP1A TFAM AKAP8 EIF5AL1 UPF3B CACTIN ATXN2 MRPS25 EXOSC10 EIF2B2 NOP2 PUS1 DROSHA EIF3G PSIP1 CLK3 JAKMIP1 RPL27 LARP6 ERN1 DGCR8 NXF3 PPARGC1B RBM44 RPL3 OAS3 ZCCHC9 DNMT1 MRPL43 DZIP3 NOP56 CLK2 RO60 RP9 MAGOHB LRRFIP2 EIF4E1B ZC3HC1 RPF1 MTREX GEMIN5 MRPL27 C1QBP DHX35 AFF4 MRPS28 ISY1 SAFB2 INTS5 EIF2B3 R3HCC1 RBM39 PRPF38A CARS2 DHX15 RAN AQR EXOSC9 HBS1L PPP1R8 PABPC4L NOVA2 THOC5 SYMPK MRPS18A MRPS6 SRSF11 RTL3 ZC3H12A NAA38 NOCT SLTM RPS25 TDRD10 TUT4 ZNHIT6 CNOT10 PURG RBM4 DDX52 PRPF19 PATL1 NAF1 YBX2 RBM38 APOBEC4 LSM12 PRR3 MEX3D DAZL YRDC MEPCE LRRC47 SAMD4A RPL7L1 AARS1 ESRP2 DDX18 ABT1 GEMIN8 FBL CDK5RAP1 MRPL39 PQBP1 ZCCHC3 GRWD1 GNL3L GFM2 SRRM3 ANKHD1 HARS2 NOM1 EEF1B2 EXOSC6 MRPL2 RBMY1F TFB1M KHDC1L EPRS1 RBM28 CTIF NCBP3 STRBP RIGI RPS17 TSEN15 NOLC1 CNOT8 NUTF2 ZCCHC7 TNRC6C MRPL36 KHDC1 SKIC8 KIN CNOT2 PNLDC1 NR0B1 ACIN1 DUS1L EIF1AX APOBEC1 OASL RPL12 SMG1 ZC3H7B SRSF10 RRP8 CELF2 CPSF4L ATXN1 TUT1 PIH1D2 RPP25L MBNL3 SWT1 RNASEL RPL18 IPO5 LSM11 DDX3X PIWIL2 RPL38 DIMT1 SRSF2 ADAR TRIT1 ZCCHC2 RBM12 EWSR1 GTF3A PTBP1 TAF9 IFIT3 MIF4GD INTS8 RIOK2 PYM1 BAZ2B APOBEC3H MTRF1L AARS2 LSM14A STN1 NCBP1 KAT8 SNW1 SPATS2 RPS20 TRIM56 CNOT1 SMN2 CWC25 MTO1 RPL22 GTPBP4 IGF2BP1 INTS1 CPEB4 RPS7 PHRF1 RPUSD1 G3BP1 DYNC1H1 SRRM2 THOC2 NOL9 RPL19 PDCD4 RBM48 LARP4 MRPS15 SETD7 POLR2H DNTTIP2 CWC22 DHX8 MRPL1 LSG1 NOC4L RNF113A SETD1A HNRNPF IGF2BP2 PTRH1 ZC3H15 NSUN5 DXO EIF4G1 NGDN FYTTD1 RPL36AL MRPS9 URM1 SEPSECS TSEN54 R3HDM2 PTGES3 MRPS7 THOC6 HNRNPCL1 DDX54 CAVIN1 TCERG1 MRPL52 CELF4 RBM6 FASTK RBM33 RNASE13 MRPS22 FAU EXO1 URB1 POLRMT PELO MATR3 AKAP8L METTL25B SRPRA EXOSC5 AZGP1 IARS2 BZW1 POP4 MRPL12 UPF2 DHX37 CNBP PRPF39 SF3B5 LENG9 LARS1 RIDA SF3B2 SNRNP25 CDC5L NOL10 HNRNPAB IGF2BP3 TRA2A RRP12 MRPL16 CNP DDX49 REPIN1 RRS1 NARS2 PTGES3L-AARSD1 MRPS24 SUPV3L1 RALYL SF3B3 SMG8 RBM17 SF3A2 GTPBP2 NSRP1 ENDOU EEF2K TRNT1 BOLL RPL35 HELZ2 IFIT2 MRPS14 CAPRIN1 PCBP3 MRPL42 EIF3J NARS1 GTF2F1 DDX28 FTSJ3 NXF2B SRSF12 SNRNP35 SRFBP1 DDX19B PIWIL3 RBMS1 PUM1 SUGP1 RPS27A RAE1 TARS2 HNRNPDL SNRPD2 MTRF1 OAS1 TXNL4A ZC3H4 GEMIN7 RPP21 MRPL22 MRPL57 SARNP RNASE12 AGO1 SNRPB2 IPO9 SRSF9 EIF4E3 ENDOV CSDE1 RPL37 LARP7 OAS2 TRA2B SERBP1 LUC7L SAMD4B ZNF346 APEX1 MOV10L1 TEX13A EIF2AK1 RPL6 DDX4 GPATCH4 SNRPA1 RPS4Y2 MKRN3 SF3B6 RNASE3 RBM22 CARHSP1 NOP14 GUF1 NOC2L PHF5A RBM12B CNOT4 BAZ2A PABPC1L EIF4E2 INTS3 SRP54 UPF1 METTL14 PURB UNKL IPO11 PEG10 RPS15 APOBEC2 RBMXL2 SSB PTBP2 TRMT112 PURA TSEN2 TRMT2B TERT CDC40 PARP1 DRG2 HNRNPA2B1 YTHDF2 SARS2 SPATS2L PSTK GSPT2 PIWIL4 RPL7 TRDMT1 MRPL20 WDR12 UTP6 RPLP1 EIF2B1 XRN1 DAZAP1 ZMAT5 FXR2 GEMIN2 RPS11 NANOS1 TYW3 ASCC1 RBPMS RPL36 PAPOLA ZCRB1 NIFK RRP7A MRM2 EIF3M CRNKL1 MRPS16 DDX10 SMG7 AARSD1 MARF1 WDR3 MRPS18B SRSF8 DZIP1L TLR3 DHX40 FAM120B SLC4A1AP GCFC2 MARS2 RNASE4 RC3H2 SSU72 PUS7 TENT4A XPO4 RPL17 MEX3B DICER1 ADAT1 RBMXL1 RPS21 PUS3 RAVER2 ZFP36L1 THOC7 MTRFR ZNF239 NKRF SRSF3 RBM10 RNASEH1 TAF15 DCPS PTCD1 PWP2 MEX3C IFIT1B DCP1B DND1 PRPF4 RBM26 TRNAU1AP CSTF2T UBTF TNRC6B ADAT3 PABPN1 SNRNP70 SRA1 POLR2F RPUSD2 MRPS23 RPS4X DARS2 RUVBL2 METTL1 FAM120A MRPL32 HNRNPC MTHFSD BYSL DHX38 TRMT44 CASC3 UBAP2L SND1 INTS7 DEK AFF1 NUFIP2 LSM10 RNASE11 MRPL55 INTS12 EIF2S3 CPSF3 MRPL47 RNH1 APOBEC3G MRPL18 SCAF11 FTO PPIL4 C1D PUM3 RPP25 VARS2 NONO RBM5 SMAD4 EIF5A XRN2 IFIT1 EMG1 CNOT6 SAP18 DDX6 GEMIN4 HNRNPLL ALKBH5 ANGEL2 RBM41 L1TD1 SLU7 R3HDM1 RRP1B PCBP1 ZNF385A IGHMBP2 YTHDC1 PPIL3 MRPS11 RNASE10 EIF1 TARS3 RPF2 DHX58 YARS2 ZCCHC17 MRPL48 ALYREF ZC3H7A RPS6 TENT5A MTERF4 RPS29 PRKRA WDR83 FASTKD2 NXF1 RPL13 ZC3H8 UNK ABCE1 RPL26 CPEB2 RPL22L1 PTCD2 RPL10A PIN4 POLR1E EIF2S2 SUZ12 NAT10 CRYZ RRP15 NSUN4 GEMIN6 FTSJ1 CTU2 SMG5 EIF4ENIF1 ZC3H12C RBM3 MRPS10 SPOUT1 EZH2 AKAP17A SMN1 MRPL35 EIF3C POP7 DHX34 MRPL11 UTP23 INTS11 RCL1 DDX60L ALKBH8 RSL24D1 U2AF1L4 RBFOX1 ZFC3H1 PDCD11 ENDOG CMSS1 WBP4 EEF1A1 MRPL3 SUPT5H PARP12 TDRD15 SART1 MRPS26 RBM20 TSNAX CANX RPS12 IPO8 EEF2 DDX5 MAGOH TOE1 EED ZMAT2 PPWD1 SETX PTRH2 INTS2 DDX46 MPHOSPH6 TDRD7 POLR2K USP10 RPL15 ERN2 CALR3 AIMP1 RPP30 TRMT13 GATC DDX24 PRPF38B QRSL1 PPARGC1A DNAJC21 SPEN ZCCHC13 RAMAC SNRNP27 ZC3HAV1 CLP1 RPS27L CDK9 ZNF622 TXNL4B RBM14 NSA2 SNRPG KHSRP STAU2 DUS2 RNASE6 MRPL28 HNRNPR FUBP1 SMAD1 NOP58 PAPOLG CNOT7 CNOT9 PA2G4 EIF2AK2 THG1L DKC1 RC3H1 WDR43 RPP40 ABCF1 UPF3A KARS1 MAEL DHX32 PARS2 RPL29 NSUN3 TRMT10A DCAF13 SRBD1 LSM3 CPSF7 PLD6 CAPRIN2 BCDIN3D DDX3Y ASH1L RPL7A SON EEF1D PSPC1 PUM2 ATXN2L RPL23A MEX3A MRPL33 SNRNP48 U2AF2 MRPS12 SRP9 R3HCC1L TDRKH LRRFIP1 DYNLL1 ZCCHC24 ZFR2 AKAP1 LARP1 DQX1 AUH RBMY1A1 EIF3B DIS3L2 THOC3 ANGEL1 RPL30 PIWIL1 SCAF4 FARSA WARS1 EIF2AK3 TRMT2A CEBPZ PPAN FMR1 LIN28B KGD4 NELFE TNPO3 ZRANB2 UTP15 SMG9 RALY ZC3H3 GNL1 RARS1 IFIH1 EXOG NOL7 NXT2 TARDBP RPS16 YTHDF3 DDX60 TST ZFP36 RRP1 FASTKD4 MRPL37 QKI BICC1 YBX3 EXOSC4 RPS19BP1 DAZ2 NSUN6 TSLIG3C DAP3 SF1 BZW2 LSM14B INTS6 ANKRD17 CELF6 TSFM
